Paper: PMC4102779
Gene lists read by software from the paper's tables and supplementary files (Rummagene). Names were converted to human gene symbols, whatever the organism studied; row order is not kept.

Column: oncotarget-05-2912-s002.xlsx-Supp_Table_2-Unnamed_2
Caption: output left 246 metastatic melanoma samples and their annotated somatic mutation data to review (**Supplementary Table 1**)
Genes (155): A1CF ACSL3 ADAM18 ADAM2 ADAMDEC1 ADAMTS18 ADAMTS20 ADCY8 ADCYAP1R1 ANGPT1 ANK3 ANKRD30A APOB ARHGAP29 ASTN1 BAAT BMP3 BMP5 C6 C7 CACNA2D3 CASR CATSPERB CATSPERD CD163L1 CDH6 CDH9 CDK5RAP1 CDKN2A CFHR2 CHCHD2 CNOT9 CNTN5 CNTN6 COL15A1 COL21A1 CST9L CWH43 CYP4F12 CYP7B1 DCAF8L1 DCC DCD DNAH5 DNAH9 DNAJC5B E2F1 F8 FAT4 FBXO24 FCRL5 FEN1 FLT1 FREM2 FRMD7 FYB2 GCSAML GGA2 GGT1 GPC5 GRID2 HHIP ISX KCNB2 KCNH7 KDR KIF17 KLHL13 KRT1 LGSN LHCGR LRP1B LVRN MAGEC1 MCTP1 MECOM MEFV MLLT3 MMACHC MUC16 MYOCD NETO1 NGDN NLRP11 NLRP13 NOTCH2 NPAP1 OR13C8 OR4M1 OR4M2 OR4N2 OR51A7 OR51F2 OR51S1 OR51T1 OR52M1 OR52N1 OR5H15 OR5L1 OR5T2 OR6C1 OR6T1 P3H2 PAH PCDH15 PCDHGA1 PI3 PLCB1 POTEH POTEM PPIAL4G PPP1R3A PRIMA1 PRSS58 RBFOX1 RBM22 RGS7 RIMS2 RP1 RPIA RPL37 RPS27 SACK1B SCN11A SIDT1 SIGLEC7 SLC16A9 SLC8A3 SLC9A2 SLCO6A1 SNCAIP SRGAP3 SUCO SYNE1 SYT1 TAS2R38 TATDN1 TDRD5 THSD7B TKTL2 TLR4 TMEM200A TNR TP53 TP63 TRHDE TRIM58 TRIML1 TTN UMPS WHR1 ZC3H11D ZNF385D ZNF716 ZNF813

Column: oncotarget-05-2912-s002.xlsx-Supp_Table_2-Unnamed_3
Caption: output left 246 metastatic melanoma samples and their annotated somatic mutation data to review (**Supplementary Table 1**)
Genes (162): A1CF ACSL3 ADAM18 ADAM2 ADAMDEC1 ADAMTS18 ADAMTS20 ADCY8 ADCYAP1R1 ANGPT1 ANK3 ANKRD30A APOB ARHGAP29 ASTN1 BAAT BCL2L12 BMP3 BMP5 BRAF BRINP1 C6 C7 CACNA2D3 CASR CATSPERB CATSPERD CD163L1 CDH6 CDH9 CDK5RAP1 CDKN2A CFHR2 CHCHD2 CNOT9 CNTN5 CNTN6 COL15A1 COL21A1 CST9L CWH43 CYP4F12 CYP7B1 DCAF8L1 DCC DCD DNAH5 DNAH9 DNAJC5B E2F1 F8 FAT4 FBXO24 FCRL5 FEN1 FLT1 FREM2 FRMD7 FYB2 GCSAML GGA2 GGT1 GPC5 GRID2 HHIP ISX KCNB2 KCNH7 KDR KIF17 KLHL13 KRT1 LGSN LHCGR LRP1B LVRN MAGEC1 MAP3K5 MCTP1 MECOM MEFV MLLT3 MMACHC MUC16 MYOCD NETO1 NGDN NLRP11 NLRP13 NOTCH2 NPAP1 NRAS OR13C8 OR4M1 OR4M2B OR4N2 OR51A7 OR51F2 OR51S1 OR51T1 OR52M1 OR52N1 OR5H15 OR5T2 OR6C1 OR6T1 P3H2 PAH PCDH15 PCDHGA1 PI3 PLCB1 POTEG POTEH PPIAL4G PPP1R3A PPP6C PRIMA1 PRSS58 RAC1 RBFOX1 RBM22 RGS7 RIMS2 RP1 RPIA RPL37 RPS27 SACK1B SCN11A SIDT1 SIGLEC7 SLC16A9 SLC8A3 SLC9A2 SLCO6A1 SNCAIP SRGAP3 SUCO SYNE1 SYT1 TAS2R38 TATDN1 TDRD5 THSD7B TKTL2 TLR4 TMEM200A TNR TP53 TP63 TRHDE TRIM58 TRIML1 TRRAP TTN UMPS WHR1 ZC3H11D ZNF385D ZNF716 ZNF813
